Paper: PMC9936134 (part 2 of 2)
Gene lists read by software from the paper's tables and supplementary files (Rummagene). Names were converted to human gene symbols, whatever the organism studied; row order is not kept.

Column: 12864_2023_9157_MOESM2_ESM.xlsx-COVID-19-id
Genes (1926): A1BG, A3GALT2, ABCA1, ABCA13, ABCB1, ABCB4, ABCB9, ABCG2, ABHD12B, ABHD17C, ABHD3, ABI3BP, ABLIM2, ACCS, ACE, ACER1, ACHE, ACKR1, ACOT4, ACOT7, ACOX2, ACOXL, ACSL1, ACSL4, ACSM1, ADAM12, ADAM17, ADAM23, ADAM28, ADAM9, ADAMDEC1, ADAMTS1, ADAMTS10, ADAMTS14, ADAMTS2, ADAMTS4, ADAMTS8, ADAMTSL2, ADCK1, ADGRA3, ADGRB2, ADM, ADM5, ADRA2A, AEBP1, AFDN, AFF3, AHNAK2, AHSP, AICDA, AIF1L, AIM2, AJUBA, AK4, AK5, AK8, AKAP6, AKR1C4, AKR7A3, ALAS2, ALCAM, ALDH1A1, ALDH1A2, ALDH1L2, ALDH7A1, ALG10, ALPL, ALS2CL, AMIGO1, AMN1, AMOT, AMPH, AMZ1, ANGPTL6, ANKDD1A, ANKRD18A, ANKRD2, ANKRD33B, ANKRD34B, ANKRD9, ANKS6, ANLN, ANO5, ANO9, ANOS1, ANP32E, ANXA3, AOC1, AP3B2, APAF1, APBA1, APBA2, APBB1, APBB2, APOA2, APOBEC3B, APOL6, AR, ARG1, ARG2, ARHGAP11A, ARHGAP18, ARHGAP23, ARHGAP29, ARHGAP42, ARHGAP6, ARHGEF10L, ARHGEF37, ARHGEF4, ARK2C, ARL5A, ARL5B, ARPIN, ARVCF, ASB9, ASGR2, ASIC1, ASPDH, ASPH, ASPM, ASTL, ATAD2, ATG9B, ATOH8, ATP11B, ATP13A3, ATP1B2, ATP2B2, ATP2C2, ATP8B4, ATP9A, AUNIP, AURKA, AURKB, AURKC, AXIN2, AXL, AZIN2, AZU1, B3GALNT1, B3GALT2, B3GNT2, B3GNT5, B3GNT7, B4GALT2, B4GALT5, B9D1, BAALC, BACH1, BACH2, BAG1, BAIAP3, BAMBI, BARD1, BATF2, BATF3, BCAM, BCAT1, BCL2A1, BCL6, BCL7A, BEND5, BEND7, BEX5, BFSP2, BHLHA15, BHLHE41, BIRC5, BLK, BMAL2, BMP2, BMX, BNIP5, BOK, BPGM, BPI, BRCA1, BRCA2, BRIP1, BTBD19, BTBD8, BTG3, BTN1A1, BTNL9, BUB1, BUB1B, C11orf42, C11orf65, C14orf132, C19orf18, C19orf33, C1GALT1, C1QA, C1QB, C1QC, C1orf226, C20orf144, C22orf15, C2orf81, C2orf92, C3AR1, C3orf18, C7orf25, C8orf88, C9orf72, CA1, CA11, CA12, CA4, CABIN1, CABLES1, CABP4, CABP5, CACNA1A, CACNA1E, CACNA1F, CACNA1H, CACNA2D2, CACNA2D3, CADM1, CALB1, CALML6, CALY, CAMK2N1, CAPN13, CAPN14, CAPN5, CARMIL1, CARNS1, CASS4, CATSPER2, CATSPERB, CATSPERG, CATSPERQ, CAV1, CAV2, CAVIN3, CBLN3, CBS, CBX2, CC2D2A, CC2D2B, CCDC150, CCDC154, CCDC163, CCDC180, CCDC183, CCDC188, CCDC192, CCDC40, CCDC42, CCDC71L, CCDC73, CCDC78, CCDC81, CCER2, CCL28, CCM2L, CCNA1, CCNA2, CCNB1, CCNB2, CCNB3, CCNE1, CCNE2, CCNF, CCNI2, CCP110, CCPG1, CCR3, CCR4, CCR7, CCRL2, CD109, CD160, CD177, CD19, CD1A, CD1C, CD1E, CD209, CD22, CD24, CD247, CD248, CD274, CD300LD, CD34, CD36, CD38, CD4, CD40LG, CD70, CD72, CD74, CD79A, CD79B, CDC20, CDC25A, CDC25C, CDC42BPA, CDC42BPG, CDC42EP1, CDC42EP3, CDC45, CDC50B, CDC6, CDC7, CDCA2, CDCA3, CDCA5, CDCA7, CDCA8, CDCP1, CDH13, CDH2, CDHR1, CDHR3, CDIP1, CDK1, CDK14, CDK20, CDKL3, CDKN1C, CDKN2A, CDKN3, CDON, CDS1, CDT1, CDYL2, CEACAM1, CEACAM19, CEACAM6, CEACAM8, CELSR1, CEND1, CENPA, CENPE, CENPF, CENPI, CENPK, CENPM, CENPN, CENPU, CENPW, CEP126, CEP128, CEP55, CEP97, CES1, CFAP276, CFAP46, CFAP54, CFAP73, CHAC1, CHAC2, CHADL, CHAF1B, CHCHD6, CHEK1, CHGA, CHI3L1, CHI3L2, CHIT1, CHPF, CHRFAM7A, CHRM4, CHRNA5, CHST8, CIART, CIB2, CILP2, CIMAP3, CIMIP2B, CIMIP5, CIP2A, CIROZ, CISD2, CIT, CKAP2L, CKAP4, CKLF-CMTM1, CKS2, CLCF1, CLCN4, CLDN11, CLDN23, CLEC10A, CLEC12A, CLEC12B, CLEC1B, CLEC2B, CLEC3B, CLEC4D, CLEC4F, CLEC5A, CLEC6A, CLEC9A, CLIC4, CLIC5, CLIC6, CLSPN, CLTCL1, CLU, CMKLR1, CMTM1, CNGA4, CNGB1, CNNM1, CNR2, CNTNAP3, COL13A1, COL17A1, COL19A1, COL24A1, COL4A1, COL5A1, COL5A3, COL6A1, COL6A2, COLGALT2, COLQ, COPS2, COPZ2, COQ10A, CORO2B, COXFA4L3, CPEB2, CPEB3, CPEB4, CPLX2, CPNE4, CPNE5, CR1, CR2, CRACD, CREB5, CREG2, CRIP2, CRISP2, CRISP3, CROCC2, CRYBB1, CRYM, CSF1, CSGALNACT2, CSNK1A1L, CST7, CTF1, CTNNAL1, CTSD, CTSE, CTSF, CTSG, CTXND1, CUX2, CXCL6, CXCR5, CYB5R2, CYP1B1, CYP2B6, CYP2E1, CYP2S1, CYP2U1, CYP46A1, CYP4F2, CYSRT1, CYSTM1, CYTL1, CYYR1, DAB1, DACH1, DBH, DBNDD1, DCAF4, DCAF4L1, DCLK2, DCPH1, DDAH2, DDIAS, DDR2, DDX43, DDX60, DDX60L, DEFA3, DEFA4, DEGS2, DENND1B, DENND2C, DENND5B, DEPDC1, DEPDC1B, DEPP1, DERL3, DES, DGKK, DHCR24, DHDH, DHFR, DHRS3, DHRS9, DIAPH3, DISP1, DISP3, DKK3, DLC1, DLG2, DLG5, DLGAP5, DLL1, DMC1, DMKN, DMRTC2, DNA2, DNAAF11, DNAH6, DNAI2, DNAI4, DNAJB13, DNAJB14, DNASE1L3, DNM3, DNMT3B, DOC2B, DOCK1, DOCK4, DOK7, DPY19L3, DPYSL4, DQX1, DRAM1, DRC8, DSC1, DSCC1, DTL, DTNA, DTX1, DUSP5, DYNC2I2, DYNLT5, DYRK3, DYSF, DZIP1L, E2F1, E2F2, E2F3, E2F7, E2F8, EAF2, EBF1, EBF4, EBLN2, ECRG4, ECT2, EDA2R, EDEM3, EDNRB, EEF1A2, EEIG1, EFCAB12, EFHD1, EFNA5, EGF, EGFL8, ELANE, ELL2, EMB, EME1, EMID1, ENAM, ENHO, ENKUR, ENPP3, ENPP4, ENTPD2, EOGT, EPAS1, EPHB2, EPHX2, EPOP, EPSTI1, ERBB2, ERCC6L, ERFE, ERG, ERGIC2, ERI1, ERICH3, ERLEC1, ESCO2, ESPL1, ESPNL, ETNK2, ETV4, EVA1C, EVI2A, EXO1, EXOC6, EXOSC4, EZH2, F5, F8, FA2H, FAAH, FABP5, FABP6, FAM111B, FAM151B, FAM153A, FAM171A1, FAM171B, FAM178B, FAM186A, FAM194C, FAM20A, FAM20C, FAM241B, FAM8A1, FANCB, FANCI, FANK1, FAR1, FAT2, FBLN2, FBLN5, FBLN7, FBN1, FBXL13, FBXO30, FBXO5, FBXO6, FCAR, FCER1A, FCER2, FCGBP, FCGR1A, FCHO2, FCMR, FCRL3, FCRLA, FECH, FEN1, FERMT2, FEZ1, FFAR3, FGD4, FGF13, FGF22, FHIP2A, FHIT, FKBP10, FKBP5, FKBP9, FLT1, FLT4, FNDC3A, FNDC3B, FNIP1, FOLR2, FOLR3, FOSL1, FOXC1, FOXJ1, FOXM1, FOXN2, FPR3, FRMD3, FSTL3, FTCD, FTCDNL1, FUOM, FUT2, FXYD7, FZD5, FZD9, G0S2, GABRR2, GADD45A, GADD45G, GALNT12, GALNT14, GALNT3, GALNT4, GALNT5, GALNT7, GALNT8, GALNT9, GAS6, GASK1B, GATA3, GBP1, GBP3, GBP6, GCLM, GFRA2, GGH, GGT5, GGT7, GINS1, GINS2, GINS4, GLCCI1, GLDC, GLDN, GLRX5, GLS2, GLT8D2, GMFB, GMNN, GMPR, GNAZ, GNB3, GNG10, GOLM2, GP1BA, GPA33, GPAT2, GPER1, GPM6A, GPR150, GPR160, GPR161, GPR162, GPR17, GPR173, GPR20, GPR27, GPR63, GPR84, GPRASP1, GPRC5D, GPRIN1, GPT2, GRB10, GREB1, GREB1L, GRM2, GRN, GSG1L, GTF2H2, GTF2IRD1, GTSE1, GUCY1B1, GUCY2D, GYG1, GYPA, GYPB, H1-6, H2AC11, H2AC13, H2AC8, H2BC11, H2BC12, H2BC15, H2BC17, H2BC18, H2BC21, H2BC26, H2BC5, H2BC9, H3C10, H3C6, H3C8, H4C11, H4C12, H4C4, H4C5, H4C8, HAS3, HASPIN, HBA1, HBA2, HBB, HBD, HBEGF, HECW2, HELLS, HEMGN, HEPACAM2, HEY2, HFE, HGD, HGF, HIGD1B, HIPK3, HJURP, HK3, HKDC1, HLA-DMA, HLA-DMB, HLA-DOA, HLA-DOB, HLA-DPA1, HLA-DPB1, HLA-DQA1, HLA-DQB1, HLA-DRA, HLA-DRB1, HLA-DRB5, HLF, HMGB2, HMGB3, HMMR, HORMAD1, HOXA9, HP, HPCAL4, HPDL, HPGD, HPN, HROB, HS3ST1, HS3ST3B1, HSD11B1L, HSD17B14, HSD17B3, HSD17B6, HSD3B7, HSH2D, HSP90B1, HSPA13, HSPA4L, HTR6, HTRA3, HYCC2, ICAM2, ICAM5, ID3, IFI27, IFI27L1, IFI44, IFIH1, IFIT1B, IFITM10, IFNG, IFNL1, IFT172, IFT22, IGF2BP3, IGFBP2, IGFBP6, IGL, IGLL5, IGSF22, IHO1, IL10, IL11RA, IL17B, IL17RE, IL17REL, IL18BP, IL18R1, IL1R1, IL1R2, IL23A, IL24, IL34, IL3RA, IL4, IL4I1, IL9R, ILDR1, ILDR2, INAVA, INHBA, INHBB, INMT, INSC, IPMK, IQCK, IQGAP3, IRAK3, IRF4, IRF6, IRGM, IRS2, ISM1, ITGA1, ITGA2, ITGA2B, ITGA7, ITGA9, ITGAM, ITGB1, ITGB4, ITIH1, ITM2C, JAG1, JAK2, JAKMIP3, JCAD, JCHAIN, JSRP1, JUN, KALRN, KANK2, KBTBD8, KCNA2, KCNE1, KCNG1, KCNH3, KCNH7, KCNH8, KCNJ2, KCNK10, KCNK17, KCNK5, KCNMA1, KCNN3, KCNS1, KCNT1, KCP, KCTD19, KDELR3, KDF1, KIAA0319, KIAA0825, KIAA1586, KIAA1614, KIAA1958, KIF11, KIF14, KIF15, KIF18A, KIF18B, KIF20A, KIF20B, KIF23, KIF24, KIF27, KIF2C, KIF4A, KIF5B, KIF5C, KIF7, KIFC1, KIFC3, KIR2DL1, KIR2DS4, KIR3DL1, KIT, KL, KLC3, KLF5, KLF9, KLHDC7B, KLHDC8A, KLHDC8B, KLHL14, KLHL2, KLHL23, KLHL33, KLRB1, KNDC1, KNL1, KREMEN1, KRT1, KRT5, KRT7, KRT72, KRT73, KRT79, KRT8, KRT86, L1CAM, L1TD1, LAMA2, LAMC1, LAMP5, LANCL3, LARGE2, LAT, LBR, LCA5L, LCN10, LCN12, LCN2, LCNL1, LDB2, LDHB, LDHD, LDLRAD2, LDOC1, LEPR, LGALS2, LGALS4, LGALS9B, LGALSL, LGI4, LGR6, LHFPL2, LHFPL6, LIAT1, LIG4, LILRA4, LILRA5, LIM2, LIMS1, LIN7A, LINGO2, LIPC, LIPH, LIPM, LIPN, LKAAEAR1, LMAN1, LMNB1, LOC102723475, LOC102724971, LOC107984876, LONRF3, LOXHD1, LPAR5, LPO, LRRC2, LRRC36, LRRC43, LRRC4B, LRRC70, LRRCC1, LRRK2, LRRN1, LRRN3, LSMEM1, LSMEM2, LSR, LTBP3, LTF, LTK, LY6E, LY6G6C, LY96, LYNX1, LYPD2, LYPD5, LYRM9, LYSMD3, LZTS1, MAB21L3, MACC1, MACIR, MAD2L1, MAFG, MAN1A1, MAN1C1, MANEA, MAOA, MAOB, MAP2K6, MAP3K2, MAP7, MAPK12, MAPK14, MAPK6, MARCKS, MATK, MB21D2, MBOAT2, MCEMP1, MCF2, MCF2L, MCM10, MCM2, MCM4, MCM6, MCTP1, MDGA1, ME3, MED12L, MELK, MELTF, MERTK, METTL27, METTL9, MGAM, MGAM2, MGAT3, MGP, MID2, MIER3, MINDY2, MIXL1, MKI67, MKRN2OS, MMP1, MMP11, MMP8, MMP9, MMS22L, MND1, MOCS1, MORN3, MPO, MPP7, MPPED2, MRM1, MS4A14, MS4A3, MS4A4A, MSRB3, MT-ATP6, MT-ATP8, MT-CO1, MT-ND1, MT-ND2, MT-ND4, MT-ND5, MT-ND6, MT1E, MTARC1, MTDH, MTF1, MTFR2, MTHFD2, MUC12, MUC20, MUC6, MXRA8, MYB, MYBL2, MYBPH, MYDGF, MYEF2, MYEOV, MYL11, MYL9, MYO10, MYO1D, MYO3B, MYOM2, MZB1, N4BP2, N4BP3, NAB2, NACA2, NAIP, NAMPT, NAV2, NBN, NCALD, NCAPG, NCAPH, NCOR2, NCR3, NCS1, NDC80, NDN, NDRG2, NDUFB3, NECAB1, NEDD4, NEFL, NEFM, NEIL1, NEIL3, NEK2, NEK7, NELL2, NEO1, NET1, NEURL1, NFAT5, NHLH1, NIBAN3, NIM1K, NKD1, NKPD1, NKX3-1, NLGN2, NME1-NME2, NMNAT2, NMUR1, NOD2, NODAL, NOG, NOL3, NOS1AP, NOTCH3, NOXA1, NPAS1, NPAS2, NPIPA1, NPIPA5, NPIPB5, NPM2, NPR2, NPTX1, NPTXR, NQO2, NR1D1, NR1I3, NR3C2, NR4A1, NRCAM, NRN1, NRXN2, NSG1, NSG2, NSUN7, NT5C3A, NT5DC2, NT5E, NTN4, NTN5, NTNG2, NTSR1, NUCB2, NUF2, NUGGC, NUSAP1, NWD1, NXF3, NXN, NXNL2, NXPH4, NYAP1, OASL, OCM, ODAD4, OIP5, OLAH, OLFM1, OLFM4, OLR1, OMG, OPLAH, OPN1SW, OR2B6, ORC1, ORC6, OSBPL8, OSM, OTUD6B, OVCH1, OVGP1, OXCT2, OXTR, P2RY1, P2RY6, P3H2, P3H3, P3H4, PABPC3, PADI6, PAG1, PAGE2B, PAOX, PAQR6, PAQR7, PARM1, PARPBP, PARVA, PAX5, PBK, PCDH1, PCLAF, PCMTD1, PCOLCE2, PCP4L1, PCSK4, PDCD1, PDCD10, PDE9A, PDGFB, PDZD4, PDZK1, PDZK1IP1, PECR, PFDN4, PFKFB2, PGAP1, PGAP3, PGCKA1, PGLYRP1, PGM5, PHACTR3, PHF24, PHGDH, PHIP, PHKA1, PHLDA2, PHLDA3, PI16, PI4K2B, PID1, PIERCE2, PIF1, PILRB, PIMREG, PIP5KL1, PIR, PIWIL2, PKD1L3, PKHD1L1, PKMYT1, PKN2, PLA2G2D, PLA2G4B, PLA2G7, PLAAT2, PLAC8L1, PLAU, PLCH2, PLD4, PLEK2, PLEKHB1, PLEKHG4, PLEKHG5, PLEKHH2, PLEKHH3, PLK1, PLK4, PLOD2, PLPP3, PLS1, PLS3, PLSCR1, PLSCR2, PLVAP, PLXDC1, PLXNA4, PLXNB3, PMEL, PMP22, PNMA3, PNMA6A, PNMA8B, PNPLA1, PNPLA7, POC1A, PODN, POGLUT2, POLE2, POLK, POLQ, POPDC2, POTEE, POU2AF1, POU4F1, POU5F1B, POU6F1, PP2D1, PPARG, PPFIA4, PPM1J, PPP1R12A, PPP1R17, PPP1R2B, PPP1R3G, PPP4R2, PRAG1, PRC1, PRDM11, PRDM5, PRICKLE1, PRKAG3, PRKAR2B, PROCR, PROK2, PROS1, PROZ, PRR11, PRRG1, PRRG4, PRRT4, PRSS23, PRSS33, PRSS41, PRTFDC1, PRTN3, PRUNE2, PSAT1, PSMA8, PSMC6, PSTPIP2, PTAR1, PTGDR2, PTGER3, PTGFR, PTGFRN, PTGIR, PTGR1, PTGS2, PTH2R, PTK7, PTPRS, PTTG1, PTX3, PTX4, PXDC1, PXYLP1, PYCR1, PYGL, QPCT, RAB19, RAB25, RAB33B, RAB39A, RAB42, RAB7B, RACGAP1, RAD51, RAD51AP1, RAD54B, RAD54L, RAMP1, RAP2C, RAPGEF5, RASA4, RASGRF1, RASIP1, RB1, RBBP8, RBFOX2, RBFOX3, RBM44, RECQL4, REEP3, RESF1, RFC3, RGMA, RGS1, RGS16, RGS18, RHAG, RHOU, RIBC2, RICTOR, RIOK3, RIPK4, RMI1, RNASE1, RNASE2, RNASE3, RND2, RNF11, RNF152, RNF207, RNF217, RNF224, ROBO3, ROCK1, RORC, RP2, RPGRIP1, RPH3A, RPS20, RPS25, RPS27A, RRM1, RRM2, RRM2B, RSPH1, RTKN, RTN1, RTN4RL1, RUMY1, RUMY2, RUNDC3A, S100A12, S100A8, S100A9, S100B, S1PR5, SACK1D, SAMD15, SAMD8, SAMD9, SAMD9L, SAMSN1, SAPCD2, SATB2, SBK1, SCAMP5, SCARF1, SCART1, SCD, SCG5, SCIN, SCN2B, SCN4A, SCN5A, SCN8A, SCN9A, SCT, SCUBE1, SCYL2, SDC1, SDF2L1, SDK2, SDR42E2, SDS, SEC14L3, SEC14L4, SEC14L5, SEC24A, SELENBP1, SELENOM, SEMA3B, SEMA3C, SEMA4C, SEMA4F, SEMA5A, SEPTIN4, SERF1B, SERINC2, SERP2, SERPINB10, SERPINB2, SERPING1, SERPINH1, SESTD1, SEZ6, SEZ6L, SFN, SFRP1, SFRP2, SFTPD, SGCA, SGIP1, SGK2, SGMS2, SGO1, SGO2, SGSM1, SGTB, SH2D1B, SH2D4A, SH3GLB1, SH3RF2, SHCBP1, SHD, SHISA4, SHISA8, SHROOM4, SIAH2, SIDT1, SIGLEC12, SIGLEC5, SIGLEC8, SIM2, SIRT4, SIX5, SKA1, SKA3, SKIL, SLC12A1, SLC12A3, SLC12A7, SLC12A8, SLC13A3, SLC14A1, SLC16A10, SLC16A11, SLC16A14, SLC16A2, SLC16A4, SLC16A7, SLC18A1, SLC18A2, SLC1A3, SLC1A4, SLC1A7, SLC22A13, SLC22A14, SLC22A16, SLC22A31, SLC22A4, SLC25A10, SLC25A24, SLC25A46, SLC26A8, SLC27A2, SLC28A3, SLC29A2, SLC2A13, SLC2A3, SLC2A4, SLC30A1, SLC35F2, SLC35F3, SLC37A3, SLC38A11, SLC38A2, SLC39A5, SLC39A8, SLC44A1, SLC45A1, SLC47A1, SLC4A1, SLC4A10, SLC4A11, SLC4A3, SLC4A9, SLC5A11, SLC5A2, SLC67A2, SLC6A19, SLC6A9, SLC7A11, SLC7A5, SLC8A1, SLC8A3, SLC9A3, SLC9D1, SLCO2B1, SLCO4A1, SLCO4C1, SLCO5A1, SLF1, SLIT1, SLITRK4, SLPI, SMC2, SMC4, SMIM10, SMIM10L2A, SMPDL3A, SMTNL1, SMYD5, SNCA, SNED1, SNX16, SNX22, SOAT2, SOBP, SOCS3, SORBS2, SORBS3, SORCS3, SOX13, SOX6, SOX8, SPAG4, SPAG5, SPATA32, SPATC1, SPATS2, SPC24, SPC25, SPDYE12, SPIB, SPON1, SPOPL, SPP1, SPSB1, SPTA1, SPTB, SPTLC3, SPTSSB, SPX, SQLE, SRC, SRGN, SRPK1, SRSF12, SSC4D, SSPN, SSTR3, ST6GALNAC3, STAC, STARD4, STAT1, STEAP4, STIL, STMN1, STOM, STON2, STRIP2, SUB1, SUCNR1, SULT1B1, SULT2B1, SUSD4, SUV39H2, SUZ12, SYBU, SYCP2, SYN1, SYN2, SYNGR3, SYT1, SYT17, SYTL4, TACR2, TAFA1, TARM1, TAS1R3, TASP1, TBC1D8B, TCF19, TCF7, TCL1A, TCN1, TCTN1, TDRD9, TEAD2, TEDC2, TEF, TENT5C, TERT, TESC, TESPA1, TET2, TEX14, TFF3, TFPI, TG, TGFA, TGFBR1, TICRR, TIFA, TIFAB, TIGD3, TIMD4, TIMM10, TIMP3, TJP3, TK1, TLCD4, TLE2, TLK1, TLR5, TMC2, TMCC2, TMEM119, TMEM132D, TMEM132E, TMEM135, TMEM144, TMEM158, TMEM163, TMEM165, TMEM17, TMEM170B, TMEM198, TMEM217, TMEM221, TMEM225B, TMEM240, TMEM25, TMEM268, TMEM38A, TMEM45A, TMEM45B, TMEM52B, TMEM8B, TMEM92, TMIE, TMIGD2, TMOD1, TMT1B, TMTC1, TMX1, TNFAIP6, TNFRSF13B, TNFRSF13C, TNFRSF21, TNIP3, TNK1, TNNC1, TNNC2, TNNT1, TNS2, TOB1, TOP2A, TOX2, TP53INP2, TP73, TPD52, TPD52L1, TPM2, TPPP, TPPP3, TPST1, TPX2, TRABD2A, TRAPPC2B, TRIM22, TRIM58, TRIM6, TRIM71, TRIM74, TRIM9, TRIP13, TRMT10A, TRNP1, TROAP, TRPV4, TRPV6, TSGA10IP, TSHR, TSKS, TSPAN15, TSPAN18, TSPAN2, TSPAN6, TSPAN7, TSPEAR, TSPO2, TSPOAP1, TSPYL2, TTC24, TTC28, TTC9, TTK, TTLL7, TUBB2A, TWF1, TXN, TXNDC11, TXNDC2, TXNDC5, TXNRD3, TYMS, UAP1, UBB, UBE2C, UBE2J1, UBE2T, UCHL1, UGCG, UGGT2, UHRF1, UMODL1, UNC5A, UNC5B, UNC5CL, UPB1, UPK3A, USP37, VEGFC, VEPH1, VIPR1, VIPR2, VMO1, VNN1, VNN2, VPREB3, VSIG10, VSTM2L, VWA7, VWDE, VXN, WASF1, WASHC4, WDHD1, WDR62, WDR76, WEE1, WNK2, WNT1, WNT10A, WNT10B, WNT11, WNT5B, WNT6, WNT7A, XBP1, XCL2, XCR1, XK, XKR3, XKRX, XRCC2, XRN1, YJEFN3, YOD1, ZACN, ZBED6, ZBTB32, ZBTB38, ZBTB46, ZC2HC1C, ZC3HAV1L, ZDHHC1, ZDHHC11B, ZDHHC15, ZDHHC17, ZDHHC19, ZDHHC20, ZDHHC21, ZFP28, ZFR2, ZFYVE16, ZG16B, ZIK1, ZNF135, ZNF20, ZNF215, ZNF239, ZNF267, ZNF285, ZNF292, ZNF329, ZNF367, ZNF385C, ZNF415, ZNF418, ZNF429, ZNF438, ZNF493, ZNF496, ZNF502, ZNF528, ZNF541, ZNF559-ZNF177, ZNF577, ZNF578, ZNF600, ZNF608, ZNF610, ZNF654, ZNF662, ZNF703, ZNF770, ZNF773, ZNF793, ZNF835, ZNF843, ZNF853, ZNRF3, ZSCAN18, ZSWIM5, ZWILCH, ZWINT

Column: 12864_2023_9157_MOESM2_ESM.xlsx-Radiation-id
Genes (1212): A4GALT, AAAS, AADAT, AANAT, ABCA4, ABCB5, ABCB8, ABCD3, ACBD5, ACER1, ACO2, ACTB, ACTG1, ACTN2, ACVR2A, ADAM11, ADAMTS1, ADAMTSL3, ADCYAP1R1, ADGRD2, ADGRG7, ADH1B, ADH6, ADORA2A, ADRM1, AEN, AGGF1, AGO1, AGR3, AGTR1, AGTR2, AHR, AJUBA, AK7, AKAP10, AKIP1, AKIRIN1, AKNAD1, AKR1D1, ALDH1A3, ALG1, ALG10B, ALPI, AMER3, AMIGO3, AMMECR1L, AMN, ANGPTL3, ANGPTL7, ANK2, ANKRA2, ANKRD29, ANKRD30B, ANKRD34B, ANKRD35, ANO1, ANXA13, AP4E1, APC, APC2, APCDD1, APELA, APH1A, ARF4, ARFGAP3, ARHGAP25, ARHGAP28, ARHGDIA, ARHGEF37, ARHGEF39, ARID1A, ARID4A, ARL4A, ARL4D, ARMCX4, ARPC4, ARPP21, ARSF, ART4, ASB12, ASB3, ASB7, ASB8, ASCC3, ASPN, ASTN1, ASXL2, ATCAY, ATG101, ATG4C, ATG4D, ATP13A4, ATP4A, ATP4B, ATP6V0C, ATP6V1H, ATP8B1, ATP9B, ATR, ATXN7L3, AWAT2, B4GALNT2, BAG6, BAIAP2L1, BAZ2A, BBC3, BCL7B, BFSP2, BICC1, BICRAL, BIN3, BLID, BMPER, BOLL, BPIFA2, BPIFA3, BRD3, BRD8, BRME1, BRWD3, BSND, BTG3, BTN2A2, C10orf67, C11orf24, C11orf65, C16orf46, C16orf54, C16orf86, C16orf96, C1QTNF4, C1orf122, C1orf174, C1orf94, C22orf31, C2orf66, C4orf17, C6orf136, C7orf25, C8orf58, C8orf74, CACNA1C, CAGE1, CALML6, CASP2, CASP9, CASQ2, CATIP, CAVIN4, CBR4, CCDC125, CCDC150, CCDC172, CCDC28A, CCDC51, CCDC63, CCDC89, CCDC9, CCL1, CCL19, CCL7, CCNG2, CCNT1, CCT5, CD14, CD34, CD40, CD69, CD70, CD82, CD83, CDCA2, CDH15, CDH6, CDHR1, CDK20, CDK5R2, CDK9, CDKN1A, CDKN1B, CDYL2, CEACAM20, CEBPG, CELA2A, CEMP1, CENPA, CEP170B, CEP20, CEP295, CERS1, CES4A, CFAP157, CFAP20DC, CFAP210, CFAP251, CFAP61, CFAP91, CFC1, CFL1, CHCHD7, CHERP, CHGA, CHRNB2, CHST10, CHST4, CHST6, CIBAR1, CILP2, CIMAP1C, CIMIP6, CKAP4, CKM, CKMT1A, CLBA1, CLCA2, CLEC5A, CLMP, CLPX, CNBD1, CNNM2, CNOT8, CNTNAP1, COA5, COL12A1, COL14A1, COL15A1, COL20A1, COPA, CORO6, COX15, CPEB1, CPN2, CPNE6, CPNE7, CPO, CPZ, CREB1, CREBRF, CRIPTO, CRISPLD1, CRYGD, CRYM, CSAG2, CSF2, CSF3, CSH1, CSN2, CTNND2, CTRB2, CTSE, CUL4A, CUTC, CWC25, CXCL14, CXCL17, CYCS, CYP1A2, CYP3A7-CYP3A51P, CYP4F22, CYP51A1, DBH, DCAF12L1, DCAF5, DCLK3, DCLRE1C, DCN, DCP2, DCTN4, DCUN1D1, DDA1, DDIT3, DDR1, DDX21, DDX25, DDX5, DEFB116, DEFB121, DENND10, DHDH, DHX32, DICER1, DIO3, DLGAP3, DLK2, DMBT1, DNAAF3, DNAAF8, DNAH14, DNAI4, DNAJB11, DNAJC2, DNAJC5G, DNASE2B, DNMT3L, DOCK1, DOCK11, DOHH, DPH1, DPH3, DPP8, DSCAM, DSG4, DTYMK, DUSP14, DUSP5, DUSP6, DUSP8, DUXA, DYDC2, DYNAP, DYRK1A, E2F4, EAF1, EAPP, EBI3, ECD, EDEM3, EDN1, EFHC1, EFNA4, EGR3, EHD2, EHD4, EI24, EIF1, EIF1B, EIF2B2, EIF5AL1, ELAVL2, EMP3, ENTPD3, EPHA3, ERCC6, ERICH4, ERRFI1, ERVK3-1, ERVW-1, ETAA1, ETF1, ETNPPL, EVI5L, EXOSC4, F11, F12, FAAP24, FABP6, FAM107A, FAM162B, FAM163A, FAM167B, FAM170A, FAM174B, FAM186A, FAM216B, FAM3A, FAM47A, FAM47B, FAM47C, FAM78A, FAXC, FBP2, FBRS, FBXL12, FBXL20, FBXL4, FBXO33, FCN3, FDXR, FERD3L, FERMT3, FHIP2A, FIMP1, FITM1, FKBP8, FLRT2, FMO2, FNDC11, FNDC9, FOSB, FOSL1, FOXD4L3, FOXK1, FOXL1, FOXP2, FRRS1, FRS3, FSTL5, FZD10, GABBR2, GABRA5, GADD45A, GALNT11, GALNT4, GALNT7, GALR3, GATAD1, GDAP1L1, GFRA4, GGT1, GH2, GHSR, GIMAP6, GIMAP8, GIN1, GIPR, GJB4, GK5, GKN1, GLDN, GLI1, GLIPR1L2, GLRB, GMEB1, GMFG, GML, GNE, GNMT, GNPAT, GNRHR, GOLGA5, GPC1, GPD1, GPR137, GPR149, GPR17, GPR32, GPR39, GPR45, GREM1, GRIA2, GRK4, GRK6, GRWD1, GSG1, GSTM2, GTF2B, GTF2E1, GTF2F1, GTF2IRD1, GUCA2B, GUCY1A2, GUCY2D, GUCY2F, H1-8, H2BC3, H3C2, H3C3, HAAO, HAMP, HAUS2, HAUS6, HBP1, HECTD1, HEPACAM2, HERC4, HES1, HFM1, HHEX, HIC1, HIC2, HLA-DMA, HNF4A, HOXB6, HPR, HPS5, HSD17B13, HSFX1, HSPB9, HTR3C, ICA1L, IER5, IFNA21, IFNA4, IFT140, IGF1, IGFL3, IKZF4, IL11, IL16, IL17RC, IL25, IL2RG, IL6, ING1, ING3, INPP1, INSIG2, INSL5, INSL6, INSRR, INTS10, INTS5, IQCF1, IQCF2, IRF2BP1, IRF2BPL, IRGQ, IRS2, ISL2, ITGA11, ITPKC, ITPR2, JMJD6, JPH2, JPH4, JUN, JUND, KANK3, KBTBD7, KCNA5, KCNG3, KCNIP4, KCNK18, KCNT1, KCTD13, KCTD16, KCTD17, KCTD18, KDM4D, KDM6B, KDM7A, KERA, KIF14, KIF18A, KLC2, KLF10, KLF15, KLF3, KLHDC8A, KLHL18, KLHL21, KLHL29, KLHL8, KLK10, KLK14, KLK4, KRT24, KRT26, KRT36, KRT38, KRT40, KRT79, KRT8, KRTAP10-1, KRTAP10-12, KRTAP21-3, KRTAP5-3, KRTAP9-4, KYAT1, LACC1, LAMB4, LAMTOR3, LARP7, LCE1A, LCE1B, LCE2C, LCE3B, LCN15, LECT2, LGI1, LGI2, LGR4, LHX1, LIFR, LIN28A, LIN28B, LINGO3, LINGO4, LIPE, LIPJ, LMO4, LMTK2, LOC102723502, LOC102724200, LOC105379554, LONRF1, LPAR3, LPO, LRIT1, LRRC32, LRRC43, LRRC49, LRRC59, LRRC8E, LRRTM1, LTA, LYSMD4, LYST, LYZL1, LYZL4, MACF1, MAFB, MAFF, MAFG, MAFK, MAGEB6, MAGI1, MAP1LC3A, MAP1LC3B, MAPK8IP1, MAPKAPK2, MAPRE1, MARCKSL1, MAT2B, MATN1, MBTD1, MDM2, MED12L, MED19, MED23, MEDAG, MEIOB, MEP1B, MEPCE, METAP1D, METRNL, METTL21C, MFSD2A, MFSD8, MIA2, MID1, MIDEAS, MINDY2, MINDY4, MINK1, MIP, MIPOL1, MISP, MKLN1, MKX, MLF2, MMGT1, MN1, MOGAT1, MOK, MORF4L2, MOSPD1, MRGPRE, MSH6, MST1, MTF1, MTFMT, MTX1, MUC4, MYBL2, MYBPC2, MYBPH, MYBPHL, MYC, MYH7B, MYL1, MYL3, MYMK, MYNN, MYO1C, MYO1H, MYO5B, MYOG, N4BP3, NANOS2, NCAPH2, NCK1, NDE1, NDRG4, NDST3, NECAP1, NEK10, NEURL1B, NEUROD4, NFE2, NFKB2, NFKBID, NFKBIE, NGEF, NGF, NHSL2, NID2, NIN, NIPA2, NIPAL4, NIPBL, NKX3-2, NLGN1, NLK, NME6, NOC2L, NOC4L, NOCT, NOL4, NOM1, NOTCH3, NOX1, NPAP1, NPAS4, NPR2, NPS, NPY2R, NR1H2, NR2C2, NR3C1, NRG2, NRG3, NRROS, NTNG1, NUPR1, NWD2, NXT1, NYAP2, OBSL1, OMP, OOSP2, OR10G3, OR10G7, OR11L1, OR13G1, OR1D5, OR2B6, OR2F1, OR2L2, OR4C11, OR4D11, OR4D9, OR4F6, OR4X2, OR52A1, OR52E2, OR52N5, OR5B17, OR5W2, OR6A2, OR6C2, OR6C6, OR6Y1, OR8G1, OR8I2, OR8J3, OR8K5, OR9Q1, OTOP3, OTUD7A, P2RX6, PABPC1L2A, PABPN1L, PACSIN3, PAF1, PANK4, PAPLN, PAPOLG, PAPPA, PAQR9, PARP8, PAX4, PBOV1, PCDH17, PCDHA5, PCDHA7, PCDHB3, PCDHGA12, PCMTD1, PCNA, PCP4L1, PDE10A, PDGFB, PDGFRL, PDLIM2, PDZD9, PFDN1, PGC, PHF1, PHF20, PHIP, PHLDA2, PHLDA3, PIEZO2, PIGQ, PIK3C2G, PKN3, PLA1A, PLA2G4D, PLA2G5, PLEK2, PLEKHD1, PLEKHM2, PLEKHS1, PLK2, PLK3, PLPP4, PLXNA3, PLXNA4, PM20D1, PMAIP1, PMP2, PMPCA, PNLIPRP1, PNMA2, PNPLA2, PNRC1, POC5, POFUT2, POLDIP3, POLI, POLR3D, POTEC, POTEE, POU3F4, POU4F3, PPCS, PPME1, PPP1R10, PPP1R12A, PPP1R15A, PPP1R3C, PPP2R1A, PPP4C, PPTC7, PPY, PRAC1, PRAP1, PRICKLE3, PRKAG1, PRKCSH, PRLHR, PRMT9, PROCR, PRPF38A, PRR21, PRR22, PRR7, PRRG2, PRSS22, PRSS27, PRSS53, PSMB11, PSMC3IP, PSMD8, PSPN, PTAFR, PTCH2, PTCHD4, PTDSS2, PTGER3, PTGES2, PTHLH, PTK6, PTPN21, PTPRE, PUM2, PUS10, PWWP2A, PYGO2, RAB1A, RAB5IF, RAD21, RALGAPA2, RAPH1, RASGEF1C, RAVER1, RBM14, RBM20, RBM24, RBM41, RBM8A, RBP3, RCOR3, RDH8, RECQL4, RELA, RFX5, RFXAP, RGMA, RHOB, RHOBTB3, RHOG, RHOQ, RING1, RNASE11, RND1, RNF128, RNF144B, RNF17, RNF40, ROS1, RPS27L, RPTN, RRP9, RSBN1L, RTL4, RTP2, RUFY4, RXFP2, RXFP4, RYR2, S100G, S100PBP, S1PR4, SAC3D1, SAMD1, SAMD7, SAMTOR, SAP30L, SATL1, SBSN, SCG5, SCGB1D2, SCML2, SCN7A, SCNN1G, SCX, SCYL3, SDR9C7, SEH1L, SELENOV, SEMA7A, SERPINA6, SERPINB8, SERTAD1, SETD1B, SETD2, SETDB2, SGCZ, SGK1, SGMS2, SGSM3, SH2B2, SH2D7, SH3GL1, SHC4, SIX2, SLAMF9, SLC12A3, SLC12A8, SLC16A11, SLC16A4, SLC17A1, SLC1A2, SLC22A10, SLC22A7, SLC22A9, SLC25A12, SLC25A21, SLC25A25, SLC25A32, SLC25A33, SLC25A4, SLC25A51, SLC26A7, SLC27A4, SLC29A4, SLC34A3, SLC36A3, SLC38A8, SLC3A1, SLC3A2, SLC4A5, SLC50A1, SLC51B, SLC5A3, SLC5A5, SLC6A4, SLC6A5, SLC7A13, SLFN13, SLIT1, SMAD4, SNAPC2, SNRK, SNX18, SNX32, SOAT2, SOHLH1, SOWAHB, SOX10, SOX21, SPACA5, SPANXN5, SPATA24, SPATA31C1, SPDYC, SPHK1, SPINDOC, SPINK5, SPP2, SPRR1A, SPRR2G, SPRR3, SPRY2, SPTBN4, SPTLC3, SPTY2D1, SQLE, SRA1, SRF, ST6GAL2, STAG2, STARD13, STK31, STK32A, STOML3, STPG1, STRIP2, STX5, STXBP1, STXBP6, SUCO, SULT6B1, SUPT20HL1, SUPT6H, SUV39H2, SWT1, SYCP3, SYNE2, SYS1, SYT13, SZT2, TAAR5, TAAR6, TAAR9, TACC2, TACR2, TACR3, TAF1, TAMALIN, TAS1R1, TAS2R60, TBC1D17, TBC1D19, TBC1D24, TBCEL, TBX18, TBX2, TBX3, TCAP, TCEAL6, TCEANC2, TCHHL1, TEDC2, TEDDM1, TEKT4, TEKT5, TEX14, TFAP2D, TFB1M, TFDP3, TGFB3, TGFBR2, TGM3, TGOLN2, TH, THAP8, THAP9, THEM5, THEMIS2, TICAM1, TIGAR, TIGD3, TIGD4, TINF2, TKTL2, TLCD1, TLX3, TM2D2, TMCC1, TMEM114, TMEM132E, TMEM190, TMEM233, TMEM253, TMEM53, TMEM74, TMPRSS11B, TMPRSS11F, TNF, TNFRSF10D, TNFRSF12A, TNFSF9, TNMD, TNPO3, TOB2, TOE1, TOM1, TOMM40, TOPAZ1, TOPORS, TOX4, TP53AIP1, TPD52L2, TPM3, TPM4, TPRX1, TRAF4, TREM1, TREM2, TRIAP1, TRIB1, TRIB3, TRIM17, TRIM23, TRIM28, TRIM3, TRIM33, TRIM42, TRIM8, TRIP11, TRMT2A, TRMT5, TRMT6, TRPV5, TSG101, TSLP, TTBK1, TTC39A, TTLL3, TUBA1C, TUBB2A, TUBB4B, TVP23A, TXN2, UBALD1, UBAP1, UBE2D4, UBE2M, UBE2S, UBN2, UCP3, UHRF1, ULBP2, UNC13A, UPK2, USH1G, USP17L1, USP30, USP5, USP50, VAMP1, VASP, VAX1, VEGFA, VGLL3, VPS26A, WAC, WDHD1, WDR1, WDR87, WFDC1, WFDC5, WFDC9, WNT11, WNT8A, XAGE1B, YEATS2, YKT6, YOD1, YRDC, YTHDC2, ZBTB12, ZBTB14, ZBTB18, ZBTB21, ZBTB34, ZBTB5, ZC3H12A, ZDHHC15, ZDHHC24, ZFP36L2, ZFPL1, ZGRF1, ZKSCAN3, ZMYM3, ZNF133, ZNF165, ZNF20, ZNF217, ZNF226, ZNF229, ZNF23, ZNF233, ZNF236, ZNF280B, ZNF281, ZNF33A, ZNF385C, ZNF394, ZNF398, ZNF474, ZNF534, ZNF546, ZNF564, ZNF593, ZNF594, ZNF624, ZNF677, ZNF695, ZNF697, ZNF732, ZNF736, ZNF737, ZNF746, ZNF75D, ZNF763, ZNF776, ZNF782, ZNF790, ZNF844, ZNF883, ZNRD2, ZPBP2, ZPLD1, ZSCAN16, ZSCAN23, ZSCAN5B, ZYG11A, ZYX
